Paper: PMC6599676 (part 2 of 2)
Source: Rummagene, which extracts columns of genes from supplementary tables. Genes are given as human symbols even where the study used another organism, and not in the table's order.

Column: peerj-07-7197-s002.xlsx-DEGs_of_GSE1561-genesymbol
Caption: expressed between the luminal-like and basal-like groups of cell lines and tissue samples, respectively (**Table S1**)  DEGs of GSE40057 and GSE1561  Click here for additional data file
Genes (1918): TNFSF4, PSMD2, FANCG, FOLR1, RNF13, MCAM, PDCD11, KLF5, HSPA5, RRP1, BMERB1, GALNT6, FLT3, ICAM1, TCF7L2, ATP5MC3, SLC16A1, DGKG, AVEN, GK, OR51E2, CNIH4, NR2E1, ITK, MTMR2, JAG1, SLC10A3, TMEM254, MBD4, STIL, HELLS, MAST1, NME3, HTATIP2, CROT, GCA, ECI2, MXD3, TCP1, POLR3G, DNAJC1, ZNF267, LRP8, SLBP, FANCA, BBOX1, EVL, TAF1A, FNDC3B, NACC2, RRAGD, SOD2, CYRIA, CBX5, GPM6B, PRSS2, RFC5, MAPT, CCNA2, CMAS, MUC1, EMG1, MTPAP, CEBPZ, MAFF, POP7, BMI1, HDAC2, WDR19, GABRA5, SEH1L, ANGPTL4, EBNA1BP2, GPX7, AIM2, ZNF280A, DTL, IL32, EN1, CYB5R2, ZWILCH, CSPG4, HLA-DQB1, IFT25, C1R, TOX3, FOLH1, NUP58, EMC8, PCP4, COXFA4L2, CDKN2C, PNO1, NET1, NPDC1, PIM2, KCNK5, PFDN2, CPA4, SAP30, WASF1, TSPAN6, SDHAF3, NOX4, ATG5, TMEM267, FCER1G, COL4A2, PRCC, BCAT1, HSPBAP1, MN1, STAG1, HTRA1, PLAAT1, CSAD, NQO1, HAMP, EXOSC4, TMC5, AP1G2, MRPL12, REEP5, IL1RAP, CALML4, GRB10, LRRC17, HPRT1, EPHB6, CXCL3, SFRP4, CITED2, HBS1L, CCL7, UQCRFS1, ZPR1, PAQR4, MED17, PER3, MYBL1, IFRD1, SLC5A6, ITGA9, CTSC, TOGARAM1, JOSD1, AGO2, SAMSN1, GRP, IDH2, MMP7, CALCA, BLVRB, CENPN, THNSL1, IL20RA, C5AR1, B4GALT4, ST6GALNAC5, DMXL1, USP24, LMNB2, CP, ALCAM, KIF18A, ELF5, STRAP, TENT4A, FBP1, TBL1XR1, ASF1A, CYBA, ANP32E, MLF2, ANKRD36, RRAGA, NPY1R, ALOX12, TUBB6, LBP, ARHGEF9, DONSON, CCNE2, OSBPL11, ZFAND1, POPDC3, PLXNA1, LIPG, RND1, GPR87, CHUK, PHLDA1, CALB2, U2SURP, INTS8, FAF1, GABBR2, CCNB2, CDH11, NUSAP1, CARS2, SMCHD1, CPE, RCN2, LIG1, GCLM, TMPO, CTSV, ACADSB, APOO, CD38, ENO1, CDC73, KIAA0232, ADSL, CCNC, ANXA9, PLPP2, YES1, H1-5, TULP3, BTBD3, PROM1, CKAP2, RTP4, MANEA, GATA6, DERL1, ADGRE2, PTPRC, BCAS1, SLC7A11, SPHK1, PRR5L, SLC44A4, UBA52, LMO4, FZD5, NRIP1, STX17, IFNG, FABP5, TPPP3, KRT17, NAMPT, GATA3, CXCL6, PNPLA4, ECM2, SERHL2, RPE, SMAD9, CCDC88A, WDR43, C14orf132, COX16, GINS3, ORC3, KRT18, KPNA2, DUSP9, CSN3, UQCRH, SLC27A2, SPDEF, PNPO, S100A11, JRKL, CENPM, DDX18, CDC7, PAX5, OCA2, CLDN1, RASA1, CYP39A1, CRABP1, MRFAP1L1, HMGCS2, TTK, KRT6B, TFDP1, CD82, AKR1B1, STAT3, CCDC134, NFIL3, CEP55, POU3F2, BIRC5, UQCRB, DZANK1, HLA-DQA1, IL6ST, HSPA6, ZNF292, CCL13, APOBEC3B, PTX3, FKBP1A, CYP7B1, TRMT11, BARD1, TCEAL2, CCL5, CLEC4A, PTMA, BNIP3, EVI2B, RPSA, DDX11, RFXAP, SYNDIG1, MRPL15, TSPAN1, SLC39A6, ZNF750, PKD2L1, SIDT1, RBM47, STAT1, GZMB, EPS8, ELOVL4, MTFR1, PRKX, PGAP3, KCMF1, ZNF286A, GNAZ, CLDN5, PIGA, DEFB1, KIAA1549L, KIN, KHDRBS3, TTLL4, DKK1, DDX39A, CD37, SERPINE2, TSPYL5, CXCL10, NEMP1, OIP5, SOX9, CHI3L1, IRAK1, FANCL, PRDX4, RNASE4, MTDH, TTYH1, LAPTM4B, CD300A, GREB1, STEAP1, GK3, TRIP13, UBA6, SLC9A6, ITGB7, ORC6, SMS, RAB9A, PEX11A, HLA-DMA, CCL2, SEMA3C, COL9A1, EIF2S3, UXS1, GCFC2, PLAC8, CTSB, CXCL5, BNIP2, SYBU, SPDL1, PRR16, MIA, SERPINB2, TOB1, IFT57, RPL39L, TCEA2, HSPA2, CLEC5A, NUP153, NUP42, CORO1C, BRS3, LIAS, SAC3D1, PSG3, MCM2, TGFA, FXN, PRF1, LDB2, PLOD3, RSRC1, TAF5, TMBIM4, DCN, COQ3, TSEN2, TRIM29, NSDHL, ZNHIT6, HPSE, RPRD1A, TM4SF1, NOL6, ITGB8, MCM5, SFRP1, CRYAB, FLVCR2, NOL4, BORA, PLS3, CD1B, KRT16, COQ8A, C1orf116, SPAG1, CORO1A, SIK1, NDN, WDR33, NIP7, IL6, CPB1, PDCD5, HACD2, PLA2G10, ALG3, ABAT, NKG7, DAPP1, LGR4, PTAFR, PBK, SCCPDH, TOP2A, ZNF146, TPX2, IQCB1, UTP25, PRC1, CILP, ZBED4, PODXL, FABP4, AK2, ETV6, PRELP, NOP16, CCDC59, CLDN14, MCM4, COL4A5, TIMM44, KLK6, KLK7, CLIP4, KCTD9, SLC2A5, NAT1, ESPL1, TAPBPL, SCGB1D2, ETS2, CDH3, CABYR, CD53, ARFGAP3, SMNDC1, GPR183, MPZL2, TUT4, GALNT2, CR2, TTC13, SKAP1, PLOD1, CCNB1, AKT1, CXCR2, PDZK1IP1, RAB6B, ACSL4, INTS13, XPOT, TNFAIP3, CENPU, COX5A, ECT2, UCHL3, MSH6, SLC33A1, QRSL1, TKT, RPA1, PLAUR, PLIN2, SPP1, UGCG, DNAJC2, GPR161, KIF14, RECQL, SLITRK5, CST4, RNASE2, SLC25A23, MRTO4, TMSB15B, PSMB4, SAT1, SLC7A5, UGP2, ACYP1, TAF11, SELE, IL1R2, SF3B5, WRN, RNASEH2B, DCPS, RBP1, LRBA, SRGN, LHX2, ART3, GPI, RGS1, OSR2, SLC35F2, MTHFD2, GGH, ARHGAP11A, LMCD1, ARHGAP32, SLC34A2, CSGALNACT1, MED21, PLAA, CDH4, REEP1, PPIF, CCNL1, BYSL, EGLN1, BCL2A1, RAI2, TK1, ARHGAP22, DYNC1I1, GART, TENT5A, TSPO, APBA2, LSAMP, YEATS2, GLTP, INTS7, RNF220, NBEA, RRM2, MCM3, PLCH1, HLTF, CEP57, ACOX2, SLC5A1, GCNT2, ST3GAL6, ASNS, ACAT2, SLC24A3, SRPRB, AGBL5, TBX19, CDC42EP4, HK3, GYG2, AGL, LOXL1, QSER1, RHOF, LSM7, CCL18, MTERF3, MRPL42, PABPC3, HSF2, HSD17B4, PCDH8, BCL11B, FCN1, CSTB, CCNA1, B3GALNT1, MRPS10, RYR1, ERBB4, XBP1, AGPAT4, AMD1, ADAMDEC1, ASS1, NCAPD3, FXYD5, WDR12, KCTD5, CALCB, TFF1, SPC25, STMN1, FAR2, CENPA, STK26, KLHL23, GFRA1, FSD1, SLC6A14, UBE2C, KDM5A, TFDP2, TRAK2, SNRPA1, SYNC, DRC3, SLAMF8, CFAP20, DDX47, ASPN, IL7, SPARCL1, RBM28, IGF2BP3, GNL2, CADPS2, PMAIP1, ODAM, PLK1, AKAP7, ADAMTS1, LEFTY2, VAV3, GNL3L, KCND2, CD79B, PTPRF, NCAPD2, IL18RAP, HSD17B2, CNTNAP2, SPRR1B, CLPX, CD44, PALB2, MYO10, CBR3, CEBPB, ISOC1, BCL9, PABPC4, YBX1, FAP, WASF3, LAG3, YRDC, CXCR4, CXCL12, FBN1, PRKD3, ZWINT, SCUBE2, MORC2, IL1B, TLCD3A, TSPAN13, RPP40, CDC25B, CELF2, FEN1, RGS2, SDHB, PNP, FGF2, HMGB3, PIM1, CKLF, SLAMF7, SCGB2A2, SSR3, CXCL2, GTF2E2, TM7SF3, ACSS3, DCXR, FYCO1, STEAP3, TOMM40, MIF, MCCC2, CDKN2A, UPF3B, KYNU, RBM15, FCGR2B, STAR, FA2H, STOML2, TMEM45A, VRK2, ZBTB24, SRD5A1, USP1, CIT, PLAGL1, ELAVL4, RIT1, EFNA4, FANCE, ZEB1, GTPBP4, NBN, CASP8AP2, WFS1, PAK1IP1, ABCC4, DSC3, YKT6, WWTR1, C1QA, EPB41L2, CYP24A1, LTB, ACTR3B, NOLC1, RFC4, PIMREG, PCSK1N, EPHA2, PTPRK, RGS20, SDC3, DARS1, MCTP2, TIGAR, CCL20, DHRS2, E2F8, GZMA, RUNX3, GSTZ1, AR, FPR3, SHMT2, PI15, TMEM135, FERMT1, C1RL, CBFB, UAP1, LSM6, HMGB2, PRSS50, RGS10, NMI, PELP1, MKLN1, NEDD4, DEK, CTSO, FERRY3, ME2, NEIL3, LDOC1, SEC61G, MT1H, CD209, CDK19, LAMB3, CYCS, ADGRG2, MRPL9, PLEKHG6, NAA50, DRC9, NRTN, CRNKL1, IMPA2, GPR12, MAGOH, BOP1, CBFA2T3, TPRKB, MRPL19, MCM10, LILRB2, KRT19, SLC39A4, SMURF2, AHCTF1, HSPE1, TRDMT1, FUCA1, VLDLR, TRAM1, LSR, ASPM, ENO3, REXO2, ATR, MT1F, PRDX6, PSME4, ST8SIA1, SCRG1, IL17RB, CYP26B1, TPGS2, SERPINB4, MRPS28, GATAD2A, NFIX, KIF20A, IL36RN, CD47, BBS1, CEBPG, TAF1D, CCDC86, COX6A1, PIK3CA, HHAT, H4C3, NFKB2, SNX16, ZC2HC1A, POLR2J2, S100A8, PSAT1, CAMK2N1, CDCA8, OSBPL3, RET, TTC4, PDIA5, GSTA4, HPGDS, IL2RA, UBA1, MAGEA6, FUT4, EIF4EBP1, SIGMAR1, PDHA1, GPR19, PRAME, WTAP, IPO5, CCNO, POLR2F, DCLRE1C, MPZL1, DLGAP5, CHEK1, PI3, SFN, PDXK, CDC123, ANAPC10, ISG20, PSTPIP2, MICAL3, SNRPD1, DNM1L, RHOB, SEL1L3, CD96, TALDO1, NHERF1, PRMT3, CEP76, ITGA2, HS3ST1, MEIS2, GTPBP8, NFKBIE, MALT1, CHORDC1, POP1, FLRT3, ZCCHC2, CST6, EEF1E1, QPCT, APBA3, OGN, KCTD14, VSTM4, RIDA, PPIH, PTPRZ1, SLC1A1, KCNE4, RRS1, H3C10, BIRC3, RAD21, GNA13, POLR2D, RARRES1, UBAP2, TLN1, TFCP2L1, C1orf174, DNAJC9, PLA2G4A, MRPL33, DSC2, SLC2A10, TLR1, RIC3, KPNA4, SLC13A4, PPRC1, CCNB1IP1, XPNPEP3, ZSWIM1, PBX1, AIRIM, RRAS2, ST3GAL4, H3-4, ATP11B, NCS1, OR12D3, IRS2, EXT1, CXADR, ATP1A1, CPA2, RNF43, M6PR, KARS1, NASP, NDC1, NCF2, LDHC, TACC3, HCK, LRRC8B, C1QB, EPRS1, TFAP2B, FZD7, UBE2D1, HSPB1, NCK2, ANKEF1, ICAM2, UFL1, MSMB, EDA2R, SLC39A14, GSTT2, CMC2, CD86, CEMIP, TMEM70, PRMT1, INAVA, ZNF593, MICALL1, COPB2, PDZK1, NXT1, FOXD1, RLF, MUC16, TRIM2, ATP5MF, ZCCHC24, IL15RA, HDDC2, CDK18, PGRMC1, EFNA5, ATP7B, EML4, YBX3, SEC63, MMP12, CDKN3, CA9, CYTIP, MID1, CERS6, NDRG1, LDHB, PTHLH, THEMIS2, YWHAZ, LRP6, TSR1, ILF3, MMP10, JMJD6, CCL4, CISD1, WDR3, PUM3, CDK1, MAPKAP1, SRSF3, ROPN1B, IL27RA, FAM216A, SMC4, SLC43A3, ERGIC2, ATP5MC1, MAN2B2, RBL1, IDO1, KATNA1, HCAR3, GJB3, RIF1, SERPINA5, SFT2D2, TMA16, RPL7, IRS1, MMP1, E2F5, COL4A1, S100A9, APOLD1, GINS1, CLCN5, DOK5, DPH2, TMEM97, MRPL18, CDT1, H2AC6, PTCD3, MAP2K1, UBE2S, KRT75, H1-4, ZNF83, HSD17B12, CC2D2B, PCOLCE2, KLHL21, NT5C2, HECA, RUBCNL, CD24, CPA3, RHBDF2, MYBL2, NCF4, PGM1, CDK8, ILF2, COX7B, RB1CC1, IGFBP4, AGFG1, SLC25A37, ZNF91, F2R, PDCD10, PGK1, RNF138, TMSB15A, FANCI, MYC, BUB1B, ZNF250, CTPS1, KCNN4, GPR37, S100A2, RMDN1, ATP6V1C1, DUSP4, OMD, VEGFA, ACTL6A, H2AZ1, DHCR24, IDH3A, ALPL, PLOD2, NR2F1, CALML5, GEMIN4, ATAD5, UBE2W, PREP, TBC1D9, FZD6, BACE2, NMU, DEF6, RMND5A, METTL4, USP6NL, TRIT1, STK38L, WWP1, SLC25A32, PARP1, TFB2M, TCF7L1, MOB3B, MKI67, H2BC21, DDA1, MTAP, DMD, SF3B3, TOMM20, CTSL, YARS2, IL12A, P2RY6, EZH2, CCND1, BMAL2, RACGAP1, CD163, ITPR2, NAA15, LCN2, DUSP2, STYK1, POR, SERP1, CHEK2, FBXL14, CEACAM6, TASOR2, TIMM8A, SLC35G2, TSPAN14, DNMT3A, AURKB, DDX6, CD68, SLC31A1, NBL1, LY6D, ADGRL2, SMC5, MSLN, GMNN, E2F3, CX3CR1, PEX3, LYN, DPM3, ZNF552, URB2, PLSCR1, ACOT9, PDIA6, NPY, NAA38, FRMD4A, CIAO2B, ASCC3, DHTKD1, KLK10, ATP2C1, SINHCAF, UCK2, P3H2, DLX5, HAPLN1, ALDH3B2, EXD3, TESK1, MCM7, GSTP1, POLR1C, UBE2J1, TOM1L1, CACNA2D2, MCCC1, SCML2, CPOX, KCNH2, VBP1, ODC1, PDSS1, PAQR3, LBR, CDCP1, ENY2, GSE1, SLC16A10, UPF2, KIF1A, PSIP1, CD74, CHAF1A, MFN1, MARK1, KIF4A, SNAPC1, TM7SF2, GNAI1, CSF2RB, CEP170, SPINK5, DGUOK, TDRD1, CENPF, SRSF2, MAP2, C1QTNF3, GINS4, TEX30, MROH7, EIF3B, KIF18B, TNN, GNLY, EPHX1, CHST11, PLA2G7, SMCO4, MITF, TNFRSF21, MALL, MACIR, SLC18A3, CASP1, S100A6, ADORA2B, CKAP5, AMELY, VNN1, PRSS3, RIPK2, TPD52L1, GALNT14, MAGOHB, DCPH1, CENPI, EBP, PCK2, DBF4, ARPC5L, SEPHS1, GNB1L, CA12, NPC1, DNALI1, ATF3, UBE2E3, HSPA14, MRPL44, PDGFRL, LGALSL, ANKRD11, PSPH, BBS7, FAM114A2, MMP20, CACYBP, TBC1D31, RASSF9, RIOX2, DACT1, C1GALT1, RASL12, EIF3E, KIF23, SCPEP1, GALNT10, ACTG2, COL10A1, LACTB2, TEAD4, CENPO, CDC45, CRIP1, TSLIG2, UGT8, HSD11B1, BAG2, KRT6A, TDO2, MFAP5, USP36, TFEC, NFIB, CTSS, MYO5C, TIMCC, CLCN4, SERPINB3, LGMN, EPB41L3, APOL6, CREB3L2, PFN2, FOXM1, STK39, NDUFA9, ANGPT1, CX3CL1, ABCA8, DBI, MAMLD1, SH3BGRL, CAD, APP, UCHL5, COCH, TRAF3IP3, SRPK1, MT1X, TESMIN, WLS, NAB1, DCLK1, THBS4, TLR6, TFF3, CLPB, REPS2, MOCOS, RAI14, NCAPG, TIPIN, DAP3, COMP, NOTCH1, LSM4, ARHGAP17, TLR2, ADAMTS3, CALU, FAM107A, SSRP1, ZBTB10, NMT2, ESRP1, MYB, FAIM, KRT23, FBXO5, SAV1, NFE2L3, CLDN4, CLIC2, ELAPOR1, RBMS1, SPON1, RPS21, WWC2, SERBP1, CARM1, TMEM51, FAM174B, PNRC1, PGBD5, HDHD5, MLPH, FGR, CDC50A, SYNJ2BP, CHI3L2, SYNM, TMEM100, MRPL3, SPEG, H2BC5, TRPV2, SYNCRIP, LRRC61, GSPT2, ARB2A, MAGEF1, FUT8, RASGRP1, MICAL1, GNA15, PRG2, CCNE1, AZGP1, MUTYH, CHST15, RNASEH1, CDC40, NKAIN1, PSMA7, RETREG1, PTP4A1, SLC23A2, PLAT, LTBP2, COLEC11, MS4A4A, VGLL1, ERCC6L, LILRB3, S100B, CHODL, RGS5, ZDHHC18, PPP1R14B, DEPDC1, HIKESHI, SPG11, RHOQ, LYZ, RABL6, HMGN4, ECHDC3, DSG1, MXRA8, COL9A3, MAOB, BID, PHB2, LRRFIP2, ATP1B3, VASH2, PRNP, FABP7, ID4, BICD2, AKAP3, OSTM1, LAMP3, APOD, USP13, RAB40B, SHCBP1, CARMIL1, TMEM39B, GBP1, DAAM1, DSG3, PRR11, NUP88, CCDC102B, MELK, BTG3, TRA2B, GMPS, PLTP, DKC1, TRIL, DESI1, HOXC6, BRD4, EPHA4, KIF2C, RINT1, TRIP10, CD52, NOD2, ADGRA3, FMO5, GLS, CACFD1, TAP1, TRIM52, MMACHC, LCP1, STON1, HEBP2, ADIPOQ, TPI1, ELF4, GAL, RAD54L, MNDA, PLEKHS1, KLK11, TFRC, SLC6A15, EPHB3, TTF2, TGS1, ITM2C, FBL, SELENBP1, MDH2, GPSM2, DENND1A, OPTN, WDR76, EXOSC8, ADAM17, BLM, TMEM168, RPIA, NOP2, RAB11FIP1, HJURP, MDH1, KLK5, PTGS2, PAPSS1, CXCL1, GOLT1B, PTBP2, ANKHD1, PTTG1, STAC, FZD9, SEMA4D, TPBG, LAMB2, NOL8, PDGFD, KLF10, KIF16B, FES, DENND4B, ZNF165, CREB5, NDEL1, FOXA1, RFC3, MYLIP, RUVBL1, IL7R, AREG, PLCB3, PITRM1, CSTA, TBX3, B4GALNT1, MFHAS1, SCARA3, PPP1CB, NRBF2, COL5A1, ABI1, AKR7A3, MSH2, LILRB4, PHKA1, CCT6A, CCN6, ALDH1A1, EXO1, TTC33, TMEM39A, ORC1, UBA2, ASGR2, GTF2H3, SOX11, MAGED2, TP53BP2, CPM, NCAPH, HMMR, PJA2, SIGIRR, PCNA, SF3A3, ZIC1, CXCL14, ZFHX4, HMGA1, SERTAD2, CAPN9, SNX10, EPYC, PUS7, SOX10, VPS50, LRRC42, CHD1, PTK6, CYP27B1, AQP9, ATP8B4, RIMS3, TMEFF1, SERPINB5, KIF15, TANK, IFT70A, MB, TUBA4A, GNL3, COL8A2, IFNAR2, SACS, NNT, LSM5, ARMC1, CAP2, MAD2L1, STX10, SYT17, CDK2AP1, RNASEH2A, PKP1, IL6R, HACD1, KLF11, COTL1, PADI2, TIMM23, DDX21, CLIC3, RSU1, S100A10, SPAST, SYT1, SNRPA, MARCO, FGFBP1, AKAP12, CMC4, MCM9, CKS2, CNP, PFKP, BIN2, SPARC, ROR1, SMAP1, HSPA4L, DERA, CDCA3, VSNL1, LRFN4, CLEC7A, SMC2, SERPINB6, CKS1B, MATN4, ANP32B, TOR3A, GAPDH, RTN2, ITGA6, PHGDH, EMID1, KIF11, POLD1, TEX10, PRND, PLK2, FBXL4, OGFRL1, RAD23A, TBPL1, TIMP3, IARS1, PPP1R3C, TFG, NUDT15, PAX6, TMEM176A, SERPINB7, GALNT7, PELI1, ACE2, CBS, RNMT, MYO1A, DSG2, PGGT1B, MCM6, DACH1, UGGT1, LGALS2, FZD10, PSMG1, MAN2B1, ELP5, TMEM38B, CUTC, ARHGEF10L, TSPO2, ALDH1A2, IL18R1, HDGF, HMOX1, MRAS, SKP2, CD3D, FAHD2A, NCK1, GABRP, CDH19, AGTR1, TBXT, TLE1, UBE2E1, MRE11, RPS6KA3, PLEKHB1, ANO1, SAE1, KRT5, TREM1, KLHL7, GLRX2, MANSC1, TUSC3, PRPF3, CDC50B, RASIP1, SLC2A3, RRM1, PRKDC, PDK3, DNAJC12, DSCC1, LRP12, BIK, SNAPC3, CYP4B1, PTDSS1, AGPAT5, SMARCA4, APBB2, GZMH, CDO1, SMC3, AGR2, CD83, GJC1, PLA1A, ME1, SOSTDC1, YIPF4, GHR, NT5DC2, MSN, ADM, CDC42EP3, BBS4, AURKA, PER1, FGD1, NEK2, PILRA, RND3, UMPS, CLSTN2, TFAM, C1QBP, SOAT1, SRM, NDC80, PIP, SPINT1, TCEAL1, SLC2A6, TAF2, PIR, AUNIP, PPAN, RFPL3, APOBEC3A, RFWD3, MAP3K1, CCR1, ACYP2, CHST2, PSMB9, AMPD2, TYMS, PRELID3B, NAPG, ZFP69B, ATP5F1C, PLEKHF2, MOGS, TCERG1, CCL8, DEF8, STAM, VSIG4, DESI2, NKX3-2, ZFPM2, CYB5R4, EMC2, PRSS8, AMHR2, PSRC1, IFT88, CLGN, HILPDA, GPD1L, C21orf91, MAP7, PRPS2, ANKRD27, NCAN, NUAK1, SLC19A2, AEBP1, POF1B, KLK8, IGF2BP2, GALNS, SNRPD2, RAD51AP1, C9orf40, TDP1, PDE4B, SPAG5, TXLNG, RRP7A, CSRP2, UCHL1, RFC2, BRIX1, KCNK15, ITGBL1, BCL11A, CENPE, ABHD3, LILRA4, TMEM123, MFGE8, HOXA7, HSD17B6, PRSS16, MRPL4, TIMM17A, NUP205, TUBGCP3, MMP9, DNPH1, CLDND1, ATAD2, FPR2, EPHX3, SMAGP, YAP1, RAD51, CCNG2, NPR3, IGSF6, ZDHHC13, NPL, FCGR2A, TRMT9B, C3orf52, FAM171A1, RALA, GYG1, FOXC1, MAP3K8, BCL2L14, DNMT1, GTF3C3, TRPV6, DDX10, TGFB3, H1-1, AMIGO2, RPN1, SLPI, VPS54, NME5, HMGN3, POLR1E, PTPN2, GSTM3, KRT81, CAND2, TOPBP1, IQGAP2, CD14, LAD1, MPST, NUTF2, IL15, LYPD1, PRRG1, SPIB, EGFL6, INPP4B, FAT1, PRSS23, CAPN6, CXCL11, FH, RNF7, PERP, COL6A3, CIRBP, ADRA2A, CD1A, GTF2F2, ULBP2, NUP210, NDUFAF4

Column: peerj-07-7197-s003.xlsx-工作表1-85_immune-related_genes
Caption: immunity crosstalk PCR array profile from Qiagen (https://www.qiagen.com/us/products/discovery-and-translational-research/pcr-qpcr/qpcr-assays-and-instruments/mrna-incrna-qpcr-assays-panels/rt2-profiler-pcr-arrays/?catno=PAHS-181Z#geneglobe), a total of 85 key genes (**Table S2**)  85 immune-related genes; 16 immunosuppressive factors; 29 IO therapeutic targets  Click here for additional data file
Genes (85): CD274, HIF1A, STAT3, CXCL10, IL4, IFNG, ACKR3, IL12B, CCR2, IL2, IDO1, MICA, TNF, CCL21, CCR10, IL23A, CXCR3, CCR4, IL10, CXCR2, IRF1, CXCL8, IL12A, IGF1, CCR7, NFKB1, IL13, KITLG, EGF, CXCR1, TNFSF10, CXCL12, CXCR4, AICDA, CCL2, CCL22, EGFR, MICB, TLR2, CXCR5, HLA-C, CCR1, IL17A, IL1A, IL15, GZMB, BCL2, CSF2, CXCL9, CSF1, CCL20, BCL2L1, TLR3, SPP1, MIF, CCL4, CXCL5, LTA, CCR9, GZMA, CTLA4, HLA-A, CCL28, MYD88, IL1B, PDCD1, FOXP3, PTGS2, CCL18, CCL5, FASLG, STAT1, CXCL2, NOS2, TP53, VEGFA, HLA-B, CXCL11, TGFB1, CSF3, CXCL1, IL6, GBP1, TLR4, MYC

Column: peerj-07-7197-s003.xlsx-工作表1-29_IO_therapeutic_targets
Genes (29): CTLA4, CXCL8, CD276, TLR1, CCR4, TLR2, JAK2, TNFRSF9, STAT3, CD27, CCR2, KLRC1, JAK1, CSF1, TNFRSF18, PDCD1, CXCR4, HAVCR2, CXCL12, NT5E, IDO1, CD274, ICOS, TLR8, TIGIT, SLAMF7, TNFRSF4, LAG3, TLR7

Column: peerj-07-7197-s004.xlsx-工作表1-15_immune-related_genes_in_GSE40057
Caption: 2018 and DEGs from GSE40057 and GSE1561. There were 15 immune-related genes in GSE40057 (**Table S3**)  Immune-related genes in GSE40057 and GSE1561  Click here for additional data file
Genes (15): CSF2, IL6, IL1B, CXCL8, HLA-C, MICA, GBP1, TGFB1, CXCL1, IL15, HLA-A, CD274, CXCL2, IRF1, HLA-B

Column: peerj-07-7197-s004.xlsx-工作表1-31_immune-related_genes_in_GSE1561
Caption: 2018 and DEGs from GSE40057 and GSE1561. There were 15 immune-related genes in GSE40057 (**Table S3**)  Immune-related genes in GSE40057 and GSE1561  Click here for additional data file
Genes (31): CXCR4, SPP1, STAT1, CCL20, MIF, CXCL2, IL6, CXCL1, CCL5, CXCL12, IL15, CCL2, CCL4, STAT3, GZMA, IL12A, GBP1, PTGS2, CCR1, IDO1, GZMB, CXCR2, MYC, TLR2, CCL18, VEGFA, CXCL11, IFNG, CXCL10, CXCL5, IL1B
